Paper: PMC1779405
Gene lists read by software from the paper's tables and supplementary files (Rummagene). Names were converted to human gene symbols, whatever the organism studied; row order is not kept.

Column: ar1990.nxml--Transcript
Caption: (25 transcripts) and/or SAM (37 transcripts); these transcripts are listed in Figure 1 (total, **4**)  Transcripts as predictors of infliximab responsiveness-CYP3A4AKAP9THRAP3CXCL5LAMR1FBXO5RASGRP3WDR39PFKFB4HLA-DPB1RPL35RPS16RPS28PSMB9MUSTN1SCAM-1EPS15TBL2PTPN12MTCBP-1CYP4F12QIL1COX7A2LELMOD2MRPL22MUCDHLMCPKNG1AADAT
Genes (16): ADI1, AKAP9, ELMOD2, EPS15, HLA-DPB1, MICOS13, PFKFB4, PSMB9, PTPN12, RASGRP3, RPL35, RPS16, RPS28, RPSA, SORBS3, TBL2

Column: ar1990.nxml--Symbol
Genes (27): AADAT, AKAP9, CDHR5, CIAO1, COX7A2L, CXCL5, CYP3A4, CYP4F12, ELMOD2, EPS15, FBXO5, HLA-DPB1, KNG1, MICOS13, MRPL22, MUSTN1, PFKFB4, PSMB9, PTPN12, RASGRP3, RPL35, RPS16, RPS28, RPSA, SORBS3, TBL2, THRAP3
